Paper: PMC7373802
Source: Rummagene, which extracts columns of genes from supplementary tables. Genes are given as human symbols even where the study used another organism, and not in the table's order.

Column: Table_2.xlsx-IsoformSwitch_PCGs-gene_name
Caption: were protein-coding isoforms, and 124 were non-coding isoforms that included antisense, lncRNA and pseudogenes (**Supplementary Table S2**)  Statistic summaries and functional analysis for significantly switched isoforms between tumor and normal comparison for lncRNA and protein-coding genes, as well as prediction of splicing event patterns for switched genes. Gene ontology and KEGG pathway enrichment analysis are performed for upregulated isoforms (gain) and downregulated isoforms (loss), respectively  Click here for additional data file
Genes (981): AADAT, ABCA6, ABCD3, ABHD14A, ABHD3, ABHD4, ABHD5, ABHD6, ABITRAM, ACADSB, ACLY, ACVR2A, ACVRL1, ADAM19, ADAT2, ADGRA3, ADGRE5, ADM, ADORA2A, ADPRHL1, AFG2A, AFM, AGAP4, AGBL3, AGO3, AGRN, AHCYL1, AIP, AKAP13, AKAP5, AKAP8, ALKBH1, AMBP, ANGPTL6, ANKEF1, ANKFY1, ANKRD12, ANKRD13C, ANKRD16, ANKRD36, ANKRD40, ANKS1A, ANO8, ANXA10, AP1AR, AP3M2, AP5M1, APBB1IP, APOOL, AQP11, AQP3, ARF5, ARHGAP10, ARHGAP29, ARHGEF11, ARHGEF18, ARHGEF25, ARID2, ARID3B, ARL8B, ARLN, ARMC1, ARMC2, ARPC4-TTLL3, ARSD, ARSL, ASAP1, ASXL1, ATAD2, ATAD3B, ATAD5, ATF7, ATG2A, ATMIN, ATN1, ATP2A2, ATP6V0C, ATP7B, ATP9B, ATR, AZIN1, B2M, B9D2, BAAT, BAHD1, BAK1, BANF1, BASP1, BBLN, BBOF1, BBS7, BCAS4, BCKDHB, BCL2L2, BCLAF1, BEST1, BIRC2, BLOC1S3, BLTP1, BLTP2, BLVRA, BNIP3, BRAF, BRAT1, BRF2, BTRC, C11orf71, C15orf61, C1orf216, C1orf50, C1orf54, C2CD2, C2orf76, C5AR1, C5orf15, C7orf25, CAB39, CACHD1, CALU, CAP2, CAPZA2, CASKIN2, CBX1, CBX6, CCDC149, CCDC17, CCDC28B, CCDC32, CCDC6, CCDC9, CCL2, CCN1, CCNB2, CCNT1, CCR7, CCT8, CD247, CD37, CD58, CDC37L1, CDC42SE1, CDCA4, CDK11B, CELSR1, CENPW, CEP170B, CEP290, CEP68, CGGBP1, CHAD, CHIC2, CIART, CIRSR, CKAP5, CLCN6, CLDN1, CLDN14, CLDN15, CLDND2, CLEC11A, CLEC2B, CLIC4, CLMN, CLPX, CMTR2, CNBD2, COG1, COL6A1, COMMD3-BMI1, COMMD7, COMTD1, COPA, COPB1, COPS8, CORO1C, COTL1, COX6B1, COX7A1, CPAP, CPLANE2, CPNE8, CPQ, CPSF6, CRCP, CREB3L3, CREBL2, CRMP1, CSF2RB, CSNK1G1, CSNK2A2, CSRNP2, CTIF, CTNNBL1, CUL4B, CWF19L2, CXCL16, CXCL2, CYB5D1, CYB5R1, CYBA, CYCS, CYP2U1, CYP51A1, CYSTM1, CYTH4, DAD1, DARS1, DARS2, DBR1, DCAF12, DCAF17, DCAF6, DCTN6, DDOST, DDX18, DDX54, DEGS1, DEK, DEPDC7, DESI2, DFFA, DGAT2, DGCR6L, DHX35, DICER1, DISP1, DLAT, DLGAP4, DNAJA1, DNAJC13, DNAJC9, DNASE2, DNMBP, DOCK1, DPP8, DRC12, DRC2, DTX1, DUSP2, DYNC1LI1, E2F3, EAF1, ECE1, EDC3, EDC4, EEF1AKMT3, EFHD1, EGFR, EHD3, EID1, EIF2B1, EIF3A, ELAC2, ELF4, EMB, EMC2, EMC8, EME2, EMSY, ENTPD7, EPB41, EPHX1, EPN2, EPOR, ERI1, ERO1B, ERV3-1, ESYT2, ETS1, ETS2, ETV3, EVI5L, EXD2, EXOC2, EXOC3L2, EXOC6, F8, FAF2, FAHD1, FAM174B, FAM20B, FAM229A, FAM234B, FAM3C, FAM53C, FANCM, FAR2, FBXL17, FBXL5, FBXO33, FBXO34, FBXO36, FBXO46, FBXO5, FBXO6, FBXW7, FBXW8, FEN1, FGFRL1, FHIT, FJX1, FLVCR2, FMNL3, FOXJ2, FRMD4B, FRMD8, FSTL3, FTL, FUCA2, GABARAPL2, GABPB1, GALNT1, GARRE1, GATA4, GATAD1, GDF15, GDI1, GEM, GET3, GHDC, GIMAP1, GIMAP5, GJA5, GLG1, GNA14, GNB1L, GNB5, GNG7, GNLY, GNS, GPN3, GPSM1, GRK6, GSKIP, GSTP1, H2AZ1, H2BC15, HADHA, HBA1, HBB, HBEGF, HCLS1, HCN3, HDDC2, HDGFL2, HELQ, HERC6, HHAT, HIF1AN, HLA-A, HLA-DRA, HMOX1, HNRNPUL2, HOXB2, HPR, HPS3, HS6ST1, HSPA4L, HSPA9, HSPB1, HSPH1, HYPK, ID2, IFITM1, IGFBP7, IK, IKBKE, IL17D, IL1RN, INMT, INPP5F, INSR, INTS12, IQCC, ISCA2, ITGB1BP2, ITPRIPL2, JAK3, JAM2, JDP2, JOSD1, KATNA1, KATNIP, KAZALD1, KBTBD4, KCNJ12, KCNMB1, KCTD21, KDELR2, KIAA1217, KIF14, KIF20B, KIF24, KIN, KLF13, KLHL20, KLHL42, KLRK1, LAMP1, LAPTM4A, LAPTM5, LARS2, LDB1, LEPROT, LILRA6, LILRB2, LIME1, LMO4, LMOD1, LPCAT3, LRCH2, LRIG1, LRP1, LRP2BP, LRP5, LRRC20, LRRC37A, LRRC37A3, LRRC46, LRRC4B, LRRC57, LSM4, LSM8, LSS, LTB4R, LY6G5B, LYPD3, LYSMD2, LYZ, LZTS3, MAF, MALT1, MAML1, MANEA, MAP1LC3B, MAP2K2, MAP3K6, MAPK11, MAPK14, MAPK1IP1L, MARF1, MASP2, MATR3, MCM5, MCMDC2, MCUB, MDK, MEAF6, MED10, MED14, MED18, MED22, MED26, MED27, MED28, MED30, MED7, METRNL, METTL25, METTL27, MEX3B, MFAP1, MFSD8, MICAL2, MID2, MINDY3, MIS18BP1, MKKS, MLLT6, MLXIP, MMP15, MNT, MOB1A, MORC3, MORN2, MORN4, MRPL15, MRPL23, MRPS17, MRPS18A, MRPS23, MT1X, MTAP, MTMR12, MXD3, MXRA7, MYSM1, MZT2A, NAB2, NAIF1, NBEAL1, NBN, NBPF9, NCF1, NCF4, NCKAP1, NCOA1, NCOA5, NCOA6, NDFIP1, NDRG3, NDST1, NDUFAF2, NDUFB4, NET1, NEU3, NFIB, NFRKB, NFXL1, NHERF1, NIN, NKRF, NMI, NMNAT1, NOC3L, NOL12, NOP10, NOP53, NOS1AP, NPC2, NPIPA3, NPIPA5, NPM3, NR2F2, NRROS, NSD1, NSMCE1, NUDC, NUDT1, NUDT13, NUDT17, NUDT4, NUDT6, NUP37, NUP62, NXT2, OCRL, OPRL1, ORC1, OSBP, OSCAR, P3H1, P3H2, PAAF1, PABPN1, PAF1, PAFAH1B3, PAICS, PAQR8, PARD6G, PARM1, PARN, PARP14, PARP2, PARP4, PATL1, PCED1A, PCLAF, PCNX1, PCYOX1, PDAP1, PDCD5, PDCD7, PDE1A, PDIA3, PDS5A, PEA15, PEX11G, PEX14, PFAS, PGM1, PHF5A, PHGDH, PHLDA3, PHRF1, PIGBOS1, PIGC, PIGF, PIGU, PIK3R2, PILRA, PIM1, PIN4, PIPOX, PKNOX1, PLAA, PLBD2, PLCB3, PLEK, PLEKHA7, PLEKHG2, PLEKHG3, PLEKHH1, PLEKHM3, PLK1, PLPP3, PMF1-BGLAP, POGK, POLD2, POLD3, POLR2C, POLRMT, PPAT, PPIB, PPIL4, PPME1, PPP1R35, PPP1R8, PPP2CB, PREPL, PREX1, PRKAA2, PRMT2IP, PRMT9, PROS1, PROSER1, PRPF19, PRPF4, PRPSAP1, PRR7, PRRG2, PRTFDC1, PRXL2A, PSD, PSIP1, PSMC3IP, PSMD12, PSMD5, PSTK, PSTPIP2, PTER, PTH1R, PTPN9, PXYLP1, QNG1, QPCT, QRSL1, R3HCC1, RAB12, RAB15, RAB1B, RAB21, RAB3GAP1, RAB9A, RABL6, RAC1, RALGPS2, RAMP2, RARS2, RASAL3, RASIP1, RAVER1, RAVER2, RBM3, RBM42, RBM43, RBSN, RCAN2, RCL1, RDH12, REC8, RECK, REEP4, RERE, RFC1, RFC3, RFC4, RGPD6, RGS2, RHBDL1, RHEBL1, RHNO1, RHOG, RINL, RINT1, RND1, RND3, RNF20, RNF43, RP9, RPF2, RPGRIP1L, RPL18A, RPN1, RPS6KB1, RRAGC, RRN3, RSBN1L, RTCB, RTL5, RTL8C, RUBCN, RUFY2, RWDD1, S100A10, S100A4, S1PR5, SAMD4A, SAMD9, SAMSN1, SANBR, SAR1A, SBNO2, SCAF1, SCAMP4, SCARF2, SDHAF3, SDHAF4, SEC24A, SEC24C, SEC61A1, SEL1L, SELENOM, SEMA6B, SENP5, SERAC1, SERPINH1, SERTAD3, SFT2D1, SGPL1, SLC15A1, SLC17A9, SLC1A4, SLC1A5, SLC25A12, SLC25A32, SLC30A7, SLC35A3, SLC35E1, SLC37A1, SLC39A10, SLC39A3, SLC44A1, SLC44A3, SLC61A1, SLC7A5, SLX1B, SMAD6, SMAP2, SMC2, SMG7, SMIM11, SMO, SMOC2, SMS, SMURF1, SNCG, SNRNP40, SNRPD3, SNRPE, SNRPF, SNX15, SNX27, SP6, SPACA9, SPARC, SPAST, SPATA7, SPECC1L, SPIDR, SPINDOC, SPNS2, SRCAP, SRP14, SRP9, SRPK1, STAB1, STAC3, STAM, STARD13, STARD8, STIMATE-MUSTN1, STK39, STRAP, STRN3, STX12, STX17, STX6, STXBP3, STXBP6, SUCO, SULT1A4, SUSD6, SWAP70, SWT1, SYNGR1, SYT17, SYTL4, SYTL5, TAB2, TADA2B, TAF11, TAF7, TAGAP, TAGLN2, TALDO1, TAS2R14, TBC1D24, TBC1D8B, TBCA, TBL1X, TBX19, TCEANC, TCEANC2, TCF19, TCHP, TCTN2, TDRD7, TENT5A, TEX261, TFB1M, TFCP2, TGDS, TGFB1, THAP1, THAP12, THRAP3, THY1, TIAM2, TIPRL, TJP2, TK1, TK2, TLCD5, TLDC2, TMCC2, TMCC3, TMCO1, TMEM182, TMEM184C, TMEM186, TMEM209, TMEM37, TMEM38A, TMEM45B, TMEM79, TMEM80, TMEM87A, TMEM88, TMPO, TMT1B, TMUB1, TNFAIP1, TNFRSF10C, TOM1L2, TOPBP1, TOX4, TP53INP2, TPI1, TPX2, TRAF2, TRAF3, TRAF7, TRAPPC9, TRIM15, TRIM52, TRIM68, TRIM8, TRIR, TRMT1L, TSACC, TSKU, TSPAN33, TSR1, TTC14, TTC22, TTR, TUBGCP4, TUT1, TUT7, TYW2, UBE2H, UBE2O, UBE2Q1, UBE3C, UBE4A, UBQLN1, UCK2, UFL1, UGT2B7, UHRF1, ULK4, UNG, UQCC6, URGCP, USO1, USP12, USP22, USP24, USP9X, UTP11, VCL, VEGFC, VIPAS39, VPS13D, VPS18, VPS26A, VPS37B, VPS37C, VWA7, WARS2, WASHC5, WDCP, WDR31, WDR44, WDR48, WFS1, WIPI1, WIZ, WLS, WRN, XKR8, XPO5, XPOT, XRCC3, YBEY, YEATS2, YEATS4, YIPF4, YPEL2, ZAP70, ZBTB11, ZBTB14, ZBTB25, ZC3H12C, ZC3H4, ZCCHC14, ZDHHC18, ZDHHC6, ZDHHC9, ZFC3H1, ZFP36, ZFP41, ZFYVE1, ZFYVE9, ZMPSTE24, ZMYM3, ZMYM6, ZNF10, ZNF107, ZNF133, ZNF146, ZNF169, ZNF222, ZNF224, ZNF248, ZNF254, ZNF275, ZNF280D, ZNF283, ZNF316, ZNF322, ZNF33A, ZNF345, ZNF354A, ZNF37A, ZNF408, ZNF414, ZNF433, ZNF44, ZNF473, ZNF485, ZNF497, ZNF512, ZNF518A, ZNF530, ZNF547, ZNF57, ZNF583, ZNF595, ZNF600, ZNF684, ZNF69, ZNF746, ZNF790, ZNF84, ZNFX1, ZNRF1, ZRANB1, ZSCAN25, ZZZ3

Column: Table_2.xlsx-AS_pattern-gene_name
Genes (985): AADAT, ABCA6, ABCD3, ABHD14A, ABHD3, ABHD4, ABHD5, ABHD6, ABITRAM, ACADSB, ACLY, ACVR2A, ACVRL1, ADAM19, ADAT2, ADGRA3, ADGRE5, ADM, ADORA2A, ADPRHL1, AFG2A, AFM, AGAP4, AGBL3, AGO3, AGRN, AHCYL1, AIP, AKAP13, AKAP5, AKAP8, AKR7L, ALKBH1, AMBP, ANGPTL6, ANKEF1, ANKFY1, ANKRD12, ANKRD13C, ANKRD16, ANKRD36, ANKRD40, ANKS1A, ANO8, ANXA10, AP1AR, AP3M2, AP5M1, APBB1IP, APOOL, AQP11, AQP3, ARF5, ARHGAP10, ARHGAP29, ARHGEF11, ARHGEF18, ARHGEF25, ARID2, ARID3B, ARL8B, ARLN, ARMC1, ARMC2, ARPC4-TTLL3, ARSD, ARSL, ASAP1, ASXL1, ATAD2, ATAD3B, ATAD5, ATF7, ATG2A, ATMIN, ATN1, ATP2A2, ATP6V0C, ATP7B, ATP9B, ATR, AZIN1, B2M, B9D2, BAAT, BAHD1, BAK1, BANF1, BASP1, BBLN, BBOF1, BBS7, BCAS4, BCKDHB, BCL2L2, BCLAF1, BEST1, BIRC2, BLOC1S3, BLTP1, BLTP2, BLVRA, BNIP3, BRAF, BRAT1, BRF2, BTRC, C11orf71, C15orf61, C1orf216, C1orf50, C1orf54, C2CD2, C2orf76, C5AR1, C5orf15, C7orf25, CAB39, CACHD1, CALU, CAP2, CAPZA2, CASKIN2, CBX1, CBX6, CCDC149, CCDC17, CCDC28B, CCDC32, CCDC6, CCDC9, CCL2, CCN1, CCNB2, CCNT1, CCR7, CCT8, CD247, CD37, CD58, CDC37L1, CDC42SE1, CDCA4, CDK11B, CELSR1, CENPW, CEP170B, CEP290, CEP68, CGGBP1, CHAD, CHIC2, CIART, CIRSR, CKAP5, CLCN6, CLDN1, CLDN14, CLDN15, CLDND2, CLEC11A, CLEC2B, CLIC4, CLMN, CLPX, CMTR2, CNBD2, COG1, COL6A1, COMMD3-BMI1, COMMD7, COMTD1, COPA, COPB1, COPS8, CORO1C, COTL1, COX6B1, COX7A1, CPAP, CPLANE2, CPNE8, CPQ, CPSF6, CRCP, CREB3L3, CREBL2, CRMP1, CSF2RB, CSNK1G1, CSNK2A2, CSRNP2, CTIF, CTNNBL1, CUL4B, CWF19L2, CXCL16, CXCL2, CYB5D1, CYB5R1, CYBA, CYCS, CYP2U1, CYP51A1, CYSTM1, CYTH4, DAD1, DARS1, DARS2, DBR1, DCAF12, DCAF17, DCAF6, DCTN6, DDOST, DDX18, DDX54, DEGS1, DEK, DEPDC7, DESI2, DFFA, DGAT2, DGCR6L, DHX35, DICER1, DISP1, DLAT, DLGAP4, DNAJA1, DNAJC13, DNAJC9, DNASE2, DNMBP, DOCK1, DPP8, DRC12, DRC2, DTX1, DUSP2, DYNC1LI1, E2F3, EAF1, ECE1, EDC3, EDC4, EEF1AKMT3, EFHD1, EGFR, EHD3, EID1, EIF2B1, EIF3A, ELAC2, ELF4, EMB, EMC2, EMC8, EME2, EMSY, ENTPD7, EPB41, EPHX1, EPN2, EPOR, ERI1, ERO1B, ERV3-1, ESYT2, ETS1, ETS2, ETV3, EVI5L, EXD2, EXOC2, EXOC3L2, EXOC6, F8, FAF2, FAHD1, FAM174B, FAM20B, FAM229A, FAM234B, FAM3C, FAM53C, FANCM, FAR2, FBXL17, FBXL5, FBXO33, FBXO34, FBXO36, FBXO46, FBXO5, FBXO6, FBXW7, FBXW8, FEN1, FGFRL1, FHIT, FJX1, FLVCR2, FMNL3, FOXJ2, FRMD4B, FRMD8, FSTL3, FTL, FUCA2, GABARAPL2, GABPB1, GALNT1, GARRE1, GATA4, GATAD1, GDF15, GDI1, GEM, GET3, GHDC, GIMAP1, GIMAP5, GJA5, GLG1, GNA14, GNB1L, GNB5, GNG7, GNLY, GNS, GPN3, GPSM1, GRK6, GSKIP, GSTP1, H2AZ1, H2BC15, HADHA, HBA1, HBB, HBEGF, HCLS1, HCN3, HDDC2, HDGFL2, HELQ, HERC6, HHAT, HIF1AN, HLA-A, HLA-DRA, HMOX1, HNRNPUL2, HOXB2, HPR, HPS3, HS6ST1, HSPA4L, HSPA9, HSPB1, HSPH1, HYPK, ID2, IFITM1, IGFBP7, IK, IKBKE, IL17D, IL1RN, INMT, INPP5F, INSR, INTS12, IQCC, ISCA2, ITGB1BP2, ITPRIPL2, JAK3, JAM2, JDP2, JOSD1, KATNA1, KATNIP, KAZALD1, KBTBD4, KCNJ12, KCNMB1, KCTD21, KDELR2, KIAA1217, KIF14, KIF20B, KIF24, KIN, KLF13, KLHL20, KLHL42, KLRK1, LAMP1, LAPTM4A, LAPTM5, LARS2, LDB1, LEPROT, LILRA6, LILRB2, LIME1, LMO4, LMOD1, LPCAT3, LRCH2, LRIG1, LRP1, LRP2BP, LRP5, LRRC20, LRRC37A, LRRC37A3, LRRC46, LRRC4B, LRRC57, LSM4, LSM8, LSS, LTB4R, LY6G5B, LYPD3, LYSMD2, LYZ, LZTS3, MAF, MALT1, MAML1, MANEA, MAP1LC3B, MAP2K2, MAP3K6, MAPK11, MAPK14, MAPK1IP1L, MARF1, MASP2, MATR3, MCM5, MCMDC2, MCUB, MDK, MEAF6, MED10, MED14, MED18, MED22, MED26, MED27, MED28, MED30, MED7, METRNL, METTL25, METTL27, MEX3B, MFAP1, MFSD8, MICAL2, MID2, MINDY3, MIS18BP1, MKKS, MLLT6, MLXIP, MMP15, MNT, MOB1A, MORC3, MORN2, MORN4, MRPL15, MRPL23, MRPS17, MRPS18A, MRPS23, MT1X, MTAP, MTMR12, MXD3, MXRA7, MYSM1, MZT2A, NAB2, NAIF1, NBDY, NBEAL1, NBN, NBPF9, NCF1, NCF4, NCKAP1, NCOA1, NCOA5, NCOA6, NCOR2, NDFIP1, NDRG3, NDST1, NDUFAF2, NDUFB4, NET1, NEU3, NFIB, NFRKB, NFXL1, NHERF1, NIN, NKRF, NMI, NMNAT1, NOC3L, NOL12, NOP10, NOP53, NOS1AP, NPC2, NPIPA3, NPIPA5, NPM3, NR2F2, NRROS, NSD1, NSMCE1, NUDC, NUDT1, NUDT13, NUDT17, NUDT4, NUDT6, NUP37, NUP62, NXT2, OCRL, OPRL1, ORC1, OSBP, OSCAR, P3H1, P3H2, PAAF1, PABPN1, PAF1, PAFAH1B3, PAICS, PAQR8, PARD6G, PARM1, PARN, PARP14, PARP2, PARP4, PATL1, PCED1A, PCLAF, PCNX1, PCYOX1, PDAP1, PDCD5, PDCD7, PDE1A, PDIA3, PDS5A, PEA15, PEX11G, PEX14, PFAS, PGM1, PHF5A, PHGDH, PHLDA3, PHRF1, PIGBOS1, PIGC, PIGF, PIGU, PIK3R2, PILRA, PIM1, PIN4, PIPOX, PKNOX1, PLAA, PLBD2, PLCB3, PLEK, PLEKHA7, PLEKHG2, PLEKHG3, PLEKHH1, PLEKHM3, PLK1, PLPP3, PMF1-BGLAP, POGK, POLD2, POLD3, POLR2C, POLRMT, PPAT, PPIB, PPIL4, PPME1, PPP1R35, PPP1R8, PPP2CB, PREPL, PREX1, PRKAA2, PRMT2IP, PRMT9, PROS1, PROSER1, PRPF19, PRPF4, PRPSAP1, PRR7, PRRG2, PRTFDC1, PRXL2A, PSD, PSIP1, PSMC3IP, PSMD12, PSMD5, PSTK, PSTPIP2, PTER, PTH1R, PTPN9, PXYLP1, QNG1, QPCT, QRSL1, R3HCC1, RAB12, RAB15, RAB1B, RAB21, RAB3GAP1, RAB9A, RABL6, RAC1, RALGPS2, RAMP2, RARS2, RASAL3, RASIP1, RAVER1, RAVER2, RBM3, RBM42, RBM43, RBSN, RCAN2, RCL1, RDH12, REC8, RECK, REEP4, RERE, RFC1, RFC3, RFC4, RGPD6, RGS2, RHBDL1, RHEBL1, RHNO1, RHOG, RINL, RINT1, RND1, RND3, RNF20, RNF43, RP9, RPF2, RPGRIP1L, RPL18A, RPN1, RPS6KB1, RRAGC, RRN3, RSBN1L, RTCB, RTL5, RTL8C, RUBCN, RUFY2, RWDD1, S100A10, S100A4, S1PR5, SAMD4A, SAMD9, SAMSN1, SANBR, SAR1A, SBNO2, SCAF1, SCAMP4, SCARF2, SDHAF3, SDHAF4, SEC24A, SEC24C, SEC61A1, SEL1L, SELENOM, SEMA6B, SENP5, SERAC1, SERPINH1, SERTAD3, SFT2D1, SGPL1, SLC15A1, SLC17A9, SLC1A4, SLC1A5, SLC25A12, SLC25A32, SLC30A7, SLC35A3, SLC35E1, SLC37A1, SLC39A10, SLC39A3, SLC44A1, SLC44A3, SLC61A1, SLC7A5, SLX1B, SMAD6, SMAP2, SMC2, SMG7, SMIM11, SMIM30, SMO, SMOC2, SMS, SMURF1, SNCG, SNRNP40, SNRPD3, SNRPE, SNRPF, SNX15, SNX27, SP6, SPACA9, SPARC, SPAST, SPATA7, SPECC1L, SPIDR, SPINDOC, SPNS2, SRCAP, SRP14, SRP9, SRPK1, STAB1, STAC3, STAM, STARD13, STARD8, STIMATE-MUSTN1, STK39, STRAP, STRN3, STX12, STX17, STX6, STXBP3, STXBP6, SUCO, SULT1A4, SUSD6, SWAP70, SWT1, SYNGR1, SYT17, SYTL4, SYTL5, TAB2, TADA2B, TAF11, TAF7, TAGAP, TAGLN2, TALDO1, TAS2R14, TBC1D24, TBC1D8B, TBCA, TBL1X, TBX19, TCEANC, TCEANC2, TCF19, TCHP, TCTN2, TDRD7, TENT5A, TEX261, TFB1M, TFCP2, TGDS, TGFB1, THAP1, THAP12, THRAP3, THY1, TIAM2, TIPRL, TJP2, TK1, TK2, TLCD5, TLDC2, TMCC2, TMCC3, TMCO1, TMEM182, TMEM184C, TMEM186, TMEM209, TMEM37, TMEM38A, TMEM45B, TMEM79, TMEM80, TMEM87A, TMEM88, TMPO, TMT1B, TMUB1, TNFAIP1, TNFRSF10C, TOM1L2, TOPBP1, TOX4, TP53INP2, TPI1, TPX2, TRAF2, TRAF3, TRAF7, TRAPPC9, TRIM15, TRIM52, TRIM68, TRIM8, TRIR, TRMT1L, TSACC, TSKU, TSPAN33, TSR1, TTC14, TTC22, TTR, TUBGCP4, TUT1, TUT7, TYW2, UBE2H, UBE2O, UBE2Q1, UBE3C, UBE4A, UBQLN1, UCK2, UFL1, UGT2B7, UHRF1, ULK4, UNG, UQCC6, URGCP, USO1, USP12, USP22, USP24, USP9X, UTP11, VCL, VEGFC, VIPAS39, VPS13D, VPS18, VPS26A, VPS37B, VPS37C, VWA7, WARS2, WASHC5, WDCP, WDR31, WDR44, WDR48, WFS1, WIPI1, WIZ, WLS, WRN, XKR8, XPO5, XPOT, XRCC3, YBEY, YEATS2, YEATS4, YIPF4, YPEL2, ZAP70, ZBTB11, ZBTB14, ZBTB25, ZC3H12C, ZC3H4, ZCCHC14, ZDHHC18, ZDHHC6, ZDHHC9, ZFC3H1, ZFP36, ZFP41, ZFYVE1, ZFYVE9, ZMPSTE24, ZMYM3, ZMYM6, ZNF10, ZNF107, ZNF133, ZNF146, ZNF169, ZNF222, ZNF224, ZNF248, ZNF254, ZNF275, ZNF280D, ZNF283, ZNF316, ZNF322, ZNF33A, ZNF345, ZNF354A, ZNF37A, ZNF408, ZNF414, ZNF433, ZNF44, ZNF473, ZNF485, ZNF497, ZNF512, ZNF518A, ZNF530, ZNF547, ZNF57, ZNF583, ZNF595, ZNF600, ZNF684, ZNF69, ZNF746, ZNF790, ZNF84, ZNFX1, ZNRF1, ZRANB1, ZSCAN25, ZZZ3

Column: Table_4.xlsx-Sheet1-name
Caption: altered AS genes through TF, ASF, or miRNAs were included for downstream RWMG analysis. **Supplementary Table S4**  Statistic summary of AS-associated lncRNAs and PCGs ranking by RWMG predictive score  Click here for additional data file
Genes (672): AAR2, AATF, ABCB1, ABHD3, ABHD5, ABRAXAS1, ACSS1, ACTA2, ACTL6A, ACTR3C, ACVR2B, ACYP1, ADGRL2, AGO3, AGT, AHCTF1, AKT1, ALAS1, ALMS1, AMBP, ANKMY1, ANKRD36, ANKRD40, ANXA5, AP2A2, AP3S2, APBB2, APEX1, APPBP2, AR, ARHGAP35, ARHGEF11, ARL14EP, ARLN, ARMC8, ARRDC1, ASCC2, ATAD3B, ATF2, ATF7IP2, ATG101, ATG2A, ATN1, ATP2A2, ATP6V1E1, ATR, AVL9, B4GALT3, B4GALT7, BACH1, BAHD1, BAK1, BANF1, BBS1, BCAR1, BCL2L11, BCL2L2, BCL6, BID, BIRC2, BPTF, BRAT1, BZW1, C1orf216, CADM1, CALD1, CALM3, CAPRIN1, CASC3, CBX6, CCDC196, CCDC77, CCHCR1, CCL5, CCNA2, CCNB1, CCNK, CCNT2, CCT8, CD24, CDC123, CDC16, CDC37L1, CDC42BPB, CDCA4, CELF1, CELF2, CENPP, CFAP44, CFLAR, CGGBP1, CHDH, CIRSR, CKAP5, CKS1B, CLCN6, CLEC11A, CLEC2D, CLMN, CNTD1, CNTRL, COPB1, COX6B1, CPSF6, CREB1, CRNKL1, CSAG3, CSNK1A1, CSNK1D, CSNK2A1, CSRNP2, CTCF, CTDNEP1, CTDSPL2, CTNNBL1, CUL3, CUL4B, CXXC5, CYP51A1, CYRIB, CYTH2, DAD1, DAPK1, DARS1, DAZAP1, DCAF12, DCAF6, DDHD2, DDI2, DDX1, DDX18, DDX42, DDX47, DDX6, DEDD2, DEK, DEPDC7, DGCR6L, DICER1, DLD, DLG5, DLGAP4, DNAJA1, DNAJC17, DNAJC8, DOCK4, DPP8, DUSP12, E2F1, E2F2, E2F3, E2F4, E2F6, E2F7, EDEM1, EEF1G, EEF2, EFTUD2, EGFR, EIF1B, EIF2A, EIF3A, EIF3H, EIF4E, EIF4ENIF1, EIF5A2, ELAVL1, ELAVL2, ELAVL3, ELAVL4, ELF1, ELF2, ELK3, EMSY, EP300, EPAS1, EPC1, EPM2AIP1, ERBB3, ERF, ESRP1, ESRP2, ETS1, ETS2, ETV3, EXOSC1, EXOSC7, FAM107B, FAM20C, FAM222B, FAM227B, FAM234A, FAM53C, FAS, FBH1, FBXO5, FBXW7, FCAR, FCSK, FEN1, FGG, FGGY, FIS1, FMR1, FOXJ3, FOXM1, FOXP1, FTL, FUBP3, FUS, G3BP2, GABPA, GATD3, GDI1, GGA2, GKAP1, GREB1, GSPT1, GSTP1, GUCY1B1, GYG1, HADHA, HAUS8, HBA1, HCLS1, HDDC2, HEATR5A, HIBCH, HIF1A, HIF1AN, HILPDA, HLA-DRA, HMBOX1, HNF4A, HNRNPA0, HNRNPA1, HNRNPA2B1, HNRNPA3, HNRNPC, HNRNPD, HNRNPDL, HNRNPF, HNRNPH1, HNRNPH2, HNRNPH3, HNRNPK, HNRNPL, HNRNPLL, HNRNPM, HNRNPU, HNRNPUL2, HSF2, HSPA9, HSPB1, HSPH1, HYPK, IDE, IDS, IK, INTS4, IRAK1, ISY1, ITIH2, JAK3, JUND, KATNA1, KDM5C, KHDC4, KHDRBS1, KHDRBS2, KHDRBS3, KHSRP, KLC2, KLF16, KMT2A, KMT2D, KMT2E, LAMB1, LAMTOR1, LAPTM4A, LBHD1, LDB1, LDLR, LIME1, LMNA, LMO2, LONP2, LRP2BP, LRP5, LRPPRC, LSM8, LUC7L2, LUC7L3, LY6G5B, LYPLA1, LYZ, MALT1, MAP1LC3B, MAP3K14, MAPK8, MAPK9, MARF1, MATR3, MBNL1, MCFD2, MCM5, MDC1, MDK, MECP2, MED10, MEF2A, MEF2B, MET, METTL21A, METTL5, MEX3A, MGRN1, MICOS10, MIDEAS, MIDN, MLLT6, MLXIP, MMP13, MORC3, MORF4L1, MORF4L2, MRPL20, MRPS18A, MTA3, MTFMT, MTRR, MVD, MVP, MYBL2, MYC, MZT2A, NBR1, NCKAP5L, NCLN, NCOR2, NDFIP1, NDUFV2, NFATC2, NFIC, NFYA, NHSL3, NIPBL, NIPSNAP1, NIPSNAP2, NKAP, NOP53, NOVA1, NPC2, NPLOC4, NR3C1, NRF1, NUDT13, NUP133, NUP58, NUP62, NUP85, OGDH, ONECUT1, OSBP, OTUD6B, P3H1, PABIR3, PABPN1, PAICS, PANK3, PARL, PARP2, PATL1, PCBP1, PCBP2, PCED1A, PCLAF, PCYOX1, PDAP1, PDHX, PEA15, PF4, PHF10, PHF12, PHF21A, PHF5A, PIK3CA, PIPOX, PITPNA, PJA1, PKNOX1, PLCB3, PNN, POLD2, POLI, POLR1E, POLR2C, POM121C, POMGNT1, PPAT, PPIG, PPIL4, PPME1, PPP1R35, PPP1R8, PPP2CA, PPP2R5C, PREPL, PROS1, PROSER1, PRPF31, PRPF4, PRSS51, PSIP1, PSMA6, PSMC3IP, PSMD12, PSMD5, PTBP1, PTBP2, PTCD1, PTH, PTPN1, PUF60, PURA, PYGL, QDPR, QKI, QRICH1, R3HDM4, RAB1B, RABGGTB, RAE1, RALGPS2, RALY, RANBP3, RAPGEFL1, RAVER1, RBBP8, RBFOX1, RBFOX2, RBM10, RBM25, RBM4, RBM5, RBMX, RCC1, RCOR3, REL, REST, RFC4, RIC8B, RNF145, RNF41, RORA, RP9, RPGR, RPL12, RPL17, RPL18, RPL32, RPL36, RPRD1A, RPS15, RPS15A, RPS24, RPS4X, RRN3, RTF2, RUNDC1, S100A10, S100PBP, SAFB2, SAP30BP, SARAF, SC5D, SCAF1, SCAF4, SCARF2, SCMH1, SEC62, SENP5, SENP6, SERPINH1, SERTM2, SET, SF1, SF3A1, SF3A2, SF3A3, SF3B1, SF3B2, SF3B3, SF3B4, SF3B5, SFPQ, SFSWAP, SFT2D1, SFT2D2, SLC1A5, SLC20A1, SLC25A17, SLC25A19, SLC25A3, SLC35A3, SLC37A3, SLC3A2, SLC6A4, SLU7, SMARCB1, SMARCD1, SMIM45, SNCG, SNRNP40, SNRPA, SNRPD3, SNX13, SP1, SP3, SP4, SPC24, SPI1, SPN, SRC, SRCAP, SRR, SRRM1, SRSF1, SRSF10, SRSF11, SRSF2, SRSF3, SRSF4, SRSF5, SRSF6, SRSF7, SRSF8, SRSF9, SSU72, STAT6, STIM1, STK24, STRAP, SYF2, SYNCRIP, SYVN1, TAF11, TAF6, TAF9, TAGLN2, TARDBP, TBC1D16, TBC1D2B, TBP, TBX19, TCF12, TCF3, TEAD3, TFAP4, TFDP1, THOC3, THOC5, THUMPD1, TIA1, TIAL1, TIGD7, TIMELESS, TIMM9, TIMP1, TK1, TLDC2, TMEM131, TMEM238L, TMTC4, TMUB1, TNFRSF10B, TNIP1, TOM1L1, TOMM20, TOMM40L, TOX4, TPI1, TPR, TRA2A, TRA2B, TRAF2, TRAPPC8, TRIM35, TRIP11, TRIR, TRMT13, TRMU, TSC22D4, TSLIG1, TSR1, TTC14, TTC17, TTPAL, TUBG1, TUBGCP4, TUT1, UBA2, UBAP2, UBE2O, UBE2Q1, UEVLD, UGGT2, UGP2, UHRF2, UNG, UPF1, URB2, USF1, USF2, USP10, USP12, USP24, USP25, USP3, USP31, UTP18, UXS1, VCL, VMA21, VPS26C, WAC, WDFY1, WDR12, WDR45, WDR48, WDR82, XPO5, XPOT, XRCC3, YBX1, YEATS4, YTHDC1, YY1, YY2, ZBTB35, ZC3H18, ZCCHC14, ZCCHC8, ZDHHC18, ZEB1, ZFC3H1, ZMIZ1, ZMYM3, ZNF117, ZNF12, ZNF143, ZNF148, ZNF195, ZNF248, ZNF281, ZNF384, ZNF408, ZNF44, ZNF473, ZNF518A, ZNF524, ZNF595, ZNF596, ZNF605, ZNF641, ZNF644, ZNF69, ZNF780B, ZNRF1, ZRANB2, ZSCAN25, ZZZ3

Column: fgene-11-00659.nxml--Gene_name
Caption: we confirmed 20 genes with switched isoforms that were involved in AS regulatory functions (**Table 1**)  Statistic summary of splicing factor genes with alternative switched isoformsPABPN1PHF5ALSM8SNRPFRP9SNRNP40PDCD7HNRNPUL2SNRPD3PRPF19LSM4CTNNBL1NUP37POLR2CSRPK1SNRPEDICER1NUP62PRPF4
Genes (19): CTNNBL1, DICER1, HNRNPUL2, LSM4, LSM8, NUP37, NUP62, PABPN1, PDCD7, PHF5A, POLR2C, PRPF19, PRPF4, RP9, SNRNP40, SNRPD3, SNRPE, SNRPF, SRPK1
